Paper: PMC4258300
Source: Rummagene, which extracts columns of genes from supplementary tables. Genes are given as human symbols even where the study used another organism, and not in the table's order.

Column: 12864_2014_6720_MOESM2_ESM.docx-0-Genes
Caption: Membership (kME) of each gene by its correlation with the module eigengene (Additional file **2**)  Additional file 2: Table S2.: Summarization of modules M1 ~ M5. (DOCX 260 KB)
Genes (154): ACHE ADM ADRB2 ALOX15B ANP32A AP1M2 AP3B1 AP3M1 APOE ARCN1 ARFGAP3 ARFIP1 ARL4D ATM ATP2C1 BCL2A1 BCL2L1 BCL3 BET1 BIK BIN3 BNIP3 BTG1 BTG2 C4BPB CADM1 CALR CARTPT CBX4 CCL2 CCL20 CCL4 CCN2 CD38 CD81 CDH1 CDKN1A CEBPB CHEK2 CLCF1 COG3 COPB2 COPZ1 COX18 CSPG5 CUL1 CXCL2 CXCL8 CXCR4 DDIT3 DHCR24 DOP1B DUSP1 DUSP16 EIF5A ELF3 EREG ERGIC1 ERN1 ERRFI1 FLNA FOS GADD45A GADD45B GAP43 GCLC GLI3 GLO1 GOLGA5 GOSR1 GSK3B HIF1A HMGB2 HPS4 IER3 IGF1R IL1B IL5 IL6 KDELR2 KLHL2 KLRG1 KPNA3 KPNA4 KRT18 LAMTOR5 LMAN1 LMAN2L LRP1B LYZ MAL MAPK8 MCL1 MIPEP MOAP1 MTX2 MXI1 NLGN1 NLRP3 NME5 NOD2 OPTN PDIA4 PEX14 PEX19 PEX3 PEX7 PIM1 PLG PMAIP1 PPP1R13B PPP1R15A PPP2CA PROS1 PSEN1 PYCARD RAB14 REEP1 RELA RHOB RIMS1 RTP1 RTP4 SCIN SEC23IP SELE SERPINB2 SERPINE1 SFN SGK1 SHROOM2 SLC25A15 SMAD3 SMAD7 SOCS2 SOCS3 SQSTM1 STEAP2 STK17A STRADB SYNRG TAF3 TBX3 THBD TNF TNFRSF9 TNFSF18 TNFSF9 TOMM22 TRIP6 TRPS1 UNC13B VEGFA ZWINT
